Paper: PMC8116339
Gene lists read by software from the paper's tables and supplementary files (Rummagene). Names were converted to human gene symbols, whatever the organism studied; row order is not kept.

Column: 41419_2021_3763_MOESM4_ESM.xlsx-up-gene_id; 41419_2021_3763_MOESM4_ESM.xlsx-up-gene_name
Caption: gene expression with 126 upregulated and 291 downregulated genes in A549 cells (Supplementary Table S**3**)  Table S3
Genes (101): AARSD1 ABHD6 ABHD8 ABLIM3 ADAM19 ADPRH AKT1S1 ALDOC ARL2BP ATP1B3 BAK1 BCL9 BIN3 CCNE1 CD37 CDC14B CDKN2AIP CHMP1B CYB561D1 DDAH1 DDIAS ECHDC3 EHD3 ETFBKMT FMC1-LUC7L2 FTO FZD9 GABARAPL1 GORASP1 GRPEL2 GSKIP HMOX1 HOXC4 IBA57 KCNG1 KCTD7 KDM4D KLHDC3 LIPT1 MAFF MAFG MAP1S MAPK8IP2 MCF2L MED29 MPZL1 MRPL36 MSI1 MXI1 MZT1 NHERF1 NIPA1 NIPSNAP1 NKRF NRIP3 PADI2 PCDHGC3 PDXP PLLP PRXL2B RAB31 RADIL RAPGEFL1 RBM12 RBM14-RBM4 RCAN3 RIMS4 RPUSD4 RSAD1 SCO2 SDSL SELENOF SELENON SLC25A19 SLC25A28 SLC39A1 SLC4A8 SNX24 SOX8 SPATA2 SPIN1 SRXN1 ST20-MTHFS STOX1 TEF TESMIN TIGD1 TIMM8B TINCR TMEM250 TMEM91 UBC UBR7 WEE1 ZBTB43 ZNF133 ZNF26 ZNF324 ZNF324B ZNF48 ZNF71

Column: 41419_2021_3763_MOESM4_ESM.xlsx-down-gene_id
Caption: gene expression with 126 upregulated and 291 downregulated genes in A549 cells (Supplementary Table S**3**)  Table S3
Genes (263): A2M ABCA1 ABCA12 ABCG1 ABHD10 ABITRAM ADAM9 AGR2 AKAP9 ALDH1L2 ALPK2 ANKRD2 ANKRD36B ANXA3 AP5M1 APOLD1 ARF4 ARX ASAH2B ATP10A ATP2B1 ATP6V1C2 AVL9 BAAT BDP1 BMP4 C1orf116 C3 C7orf25 CACNA1D CARNMT1 CASP8AP2 CCDC80 CCL2 CCN1 CCN2 CCNT2 CCP110 CD164 CD302 CDC42BPG CDC42SE2 CDC50A CDH4 CDRT4 CEACAM6 CEMIP2 CEP126 CFB CFH CIPC COL12A1 COL3A1 COL4A6 COL5A1 COL6A3 CXCL5 CXCL8 CYP26B1 DAG1 DDX60L DGKE DGKH DLC1 DNAJB4 DNAJC7 DOP1A DRD1 DSC2 DST DUSP16 DUSP8 E2F3 EBI3 EFEMP1 EGR1 ELMOD2 ELOVL5 EMP1 ERCC5 EXT1 FAM111A FAM111B FBN2 FCGBP FGA FGB FGF2 FGFRL1 FGG FGL1 FILIP1 FN1 FNBP1L FOXA2 FOXA3 FRAS1 FRMD5 GALNT5 GBP2 GCC2 GGT5 GLIPR1 GOLGA4 GOLM2 GPATCH2L GPR180 GREM1 GSAP HAVCR1 HLF HNF4A HPGD HR HRH1 HSD17B1 HSPA1A HSPA1B IGSF10 IL1RAP IL32 ITGB6 JUN KIF5B KITLG KLF9 KRT4 KRT80 LAMC2 LBHD1 LCLAT1 LCN2 LEAP2 LEPR LEPROT LGR6 LMO7 LONRF2 LPGAT1 LRRCC1 MAML2 MAP1LC3B MARCHF4 MBNL2 MCAM MGAM MGAT2 MISO1 MOB1B MRPL38 MT1F MTURN MUC5B MYD88 MYH9 MYOF MYSM1 N4BP2 NEMP2 NID2 OCLN ORAI3 OXTR PAX6 PBRM1 PBX1 PDGFB PDP2 PEAR1 PJA1 PLEK2 PLK2 PLS1 PLXNA2 POC1B-GALNT4 POLK POPDC1 PPIG PPP3CA PRICKLE2 PRR15 PTAR1 RAD50 RASGRP1 RBMS2 RESF1 RNF13 ROCK2 RP2 RTN4RL1 SACS SAMD9 SAT1 SELENBP1 SEMA3B SERPINB8 SH3BP1 SLC12A2 SLC2A3 SLC35A3 SLC35A5 SLC35F3 SLC35F6 SLC40A1 SLC4A7 SLC7A2 SLC7A6 SNU13 SPARC SPATA18 SPX SRPX2 STK32B STK4 SUSD2 SYNE1 SYNPO2 SYT11 SYTL2 TAB3 TC2N TGFB2 TGFBR3 TGIF2 THBD TM4SF19 TM4SF4 TMC7 TMED5 TMEM79 TMOD1 TMSB4X TNC TPR TRAF1 TRIM32 TRIM67 TSEN15 TSN TSPAN13 TTN TXNIP UNC13D USP53 VAMP7 WASHC4 WDFY1 XPR1 YTHDF2 YY2 ZBED6 ZBTB11 ZC3H10 ZDHHC20 ZHX1 ZMAT3 ZNF181 ZNF185 ZNF264 ZNF302 ZNF585B ZNF641 ZNF711

Column: 41419_2021_3763_MOESM4_ESM.xlsx-down-gene_name
Caption: gene expression with 126 upregulated and 291 downregulated genes in A549 cells (Supplementary Table S**3**)  Table S3
Genes (264): A2M ABCA1 ABCA12 ABCG1 ABHD10 ABITRAM ADAM9 AGR2 AKAP9 ALDH1L2 ALPK2 ANKRD2 ANKRD36B ANXA3 AP5M1 APOLD1 ARF4 ARX ASAH2B ATP10A ATP2B1 ATP6V1C2 AVL9 BAAT BDP1 BMP4 C1orf116 C3 C7orf25 CACNA1D CARNMT1 CASP8AP2 CCDC80 CCL2 CCN1 CCN2 CCNT2 CCP110 CD164 CD302 CDC42BPG CDC42SE2 CDC50A CDH4 CDRT4 CEACAM6 CEMIP2 CEP126 CFB CFH CIPC COL12A1 COL3A1 COL4A6 COL5A1 COL6A3 CXCL5 CXCL8 CYP26B1 DAG1 DDX60L DGKE DGKH DLC1 DNAJB4 DNAJC7 DOP1A DRD1 DSC2 DST DUSP16 DUSP8 E2F3 EBI3 EFEMP1 EGR1 ELMOD2 ELOVL5 EMP1 ERCC5 EXT1 FAM111A FAM111B FBN2 FCGBP FGA FGB FGF2 FGFRL1 FGG FGL1 FILIP1 FN1 FNBP1L FOXA2 FOXA3 FRAS1 FRMD5 GALNT5 GBP2 GCC2 GGT5 GLIPR1 GOLGA4 GOLM2 GPATCH2L GPR180 GREM1 GSAP HAVCR1 HLF HNF4A HOMEZ HPGD HR HRH1 HSD17B1 HSPA1A HSPA1B IGSF10 IL1RAP IL32 ITGB6 JUN KIF5B KITLG KLF9 KRT4 KRT80 LAMC2 LBHD1 LCLAT1 LCN2 LEAP2 LEPR LEPROT LGR6 LMO7 LONRF2 LPGAT1 LRRCC1 MAML2 MAP1LC3B MARCHF4 MBNL2 MCAM MGAM MGAT2 MISO1 MOB1B MRPL38 MT1F MTURN MUC5B MYD88 MYH9 MYOF MYSM1 N4BP2 NEMP2 NID2 OCLN ORAI3 OXTR PAX6 PBRM1 PBX1 PDGFB PDP2 PEAR1 PJA1 PLEK2 PLK2 PLS1 PLXNA2 POC1B-GALNT4 POLK POPDC1 PPIG PPP3CA PRICKLE2 PRR15 PTAR1 RAD50 RASGRP1 RBMS2 RESF1 RNF13 ROCK2 RP2 RTN4RL1 SACS SAMD9 SAT1 SELENBP1 SEMA3B SERPINB8 SH3BP1 SLC12A2 SLC2A3 SLC35A3 SLC35A5 SLC35F3 SLC35F6 SLC40A1 SLC4A7 SLC7A2 SLC7A6 SNU13 SPARC SPATA18 SPX SRPX2 STK32B STK4 SUSD2 SYNE1 SYNPO2 SYT11 SYTL2 TAB3 TC2N TGFB2 TGFBR3 TGIF2 THBD TM4SF19 TM4SF4 TMC7 TMED5 TMEM79 TMOD1 TMSB4X TNC TPR TRAF1 TRIM32 TRIM67 TSEN15 TSN TSPAN13 TTN TXNIP UNC13D USP53 VAMP7 WASHC4 WDFY1 XPR1 YTHDF2 YY2 ZBED6 ZBTB11 ZC3H10 ZDHHC20 ZHX1 ZMAT3 ZNF181 ZNF185 ZNF264 ZNF302 ZNF585B ZNF641 ZNF711

Column: 41419_2021_3763_MOESM5_ESM.xlsx-Common_Gene-CLIP_IP
Caption: Next, we mapped the m6A methylomes of shCtrl and shYTHDF2-2 A5**4**  Table S4
Genes (1259): A4GALT AAR2 ABCC1 ABHD13 ABHD15 ABHD17B ABHD17C ABL1 ABL2 ABRAXAS2 ACP2 ADAM10 ADAR ADARB1 ADCY3 ADCY7 ADCY9 ADGRA3 ADIPOR2 ADNP ADNP2 ADO ADPGK ADPRS AFAP1 AFF1 AFF4 AGO2 AGPAT5 AGTPBP1 AHCTF1 AHDC1 AHNAK AHNAK2 AHR AHRR AKAP1 AKAP10 AKAP13 ALDH1B1 ALG11 ALG2 ALKBH4 AMBRA1 AMIGO1 AMMECR1L AMOTL1 AMOTL2 ANGEL2 ANKLE2 ANKRD10 ANKRD33B ANKRD40 ANTXR1 AP1G1 AP5B1 APBB2 AREL1 ARF6 ARFGAP1 ARFGEF1 ARFGEF2 ARFGEF3 ARHGAP21 ARHGAP32 ARHGAP35 ARHGAP5 ARHGEF12 ARHGEF17 ARID1A ARID1B ARID2 ARID5B ARK2N ARL5B ARMC7 ARPC5L ARRDC3 ARSG ASB13 ASCC3 ASH1L ASXL1 ASXL2 ATF7IP ATG5 ATMIN ATOSA ATP11A ATP2B1 ATP9A ATRN ATXN1L AVL9 AXIN1 B3GALT6 B3GNT2 B3GNT9 B4GALT5 B4GALT7 BACE2 BACH1 BAG5 BAHD1 BAMBI BARD1 BCAR1 BCAR3 BCL2L13 BCL7A BCL9 BCOR BFAR BHLHE40 BICD1 BICRAL BIRC6 BLTP2 BLTP3A BMP6 BMPR2 BORCS6 BPNT2 BRD1 BRD3OS BRI3BP BTBD7 BTG2 BTN2A1 BTN3A1 BTN3A2 BTN3A3 BYSL C14orf119 C18orf54 C19orf44 C1orf74 C21orf58 C2CD3 C5orf15 C5orf24 C6orf120 C6orf47 C6orf89 CACNA2D1 CAMK2G CAMKK1 CAMSAP1 CAMSAP2 CANT1 CBFA2T2 CBX2 CBX4 CCDC6 CCN2 CCNT1 CCNT2 CD83 CD99L2 CDC42EP2 CDC42EP4 CDCA4 CDK12 CDK13 CDK6 CDKN2B CDKN2C CDV3 CDYL2 CEBPA CEBPB CEBPG CEBPZ CELSR1 CELSR2 CELSR3 CEMIP2 CENPB CENPO CEP295 CEP72 CEP97 CHAC1 CHAMP1 CHD6 CHD7 CHD8 CHD9 CHDH CHML CHMP1B CHPF CHPF2 CHST10 CHST12 CHST14 CHST15 CHST3 CHSY1 CHTF8 CIPC CKAP4 CLCN3 CLCN4 CLMP CLTC CNNM2 CNOT1 CNOT6 CNST COA7 COBL COG1 CPD CPEB2 CPS1 CPSF7 CREBBP CREBZF CRIM1 CRK CRKL CRTC3 CSF1 CSRNP1 CSRNP2 CSTF1 CSTF2T CTNNB1 CXCR4 CYBC1 CYP1B1 CYREN DAG1 DCAF1 DCBLD1 DCLRE1B DCTN5 DCUN1D2 DDIAS DDIT4 DDX24 DDX6 DEDD DEGS1 DENND5A DENND5B DHX15 DHX33 DICER1 DIDO1 DIP2B DIPK2A DISP1 DIXDC1 DLG5 DLX1 DLX4 DNAJB1 DNAJC14 DNAJC30 DNAJC6 DOCK5 DOLK DONSON DSE DSTYK DUSP1 DUSP16 DUSP4 DYRK1A DYRK2 DYRK3 E2F3 E2F7 EDEM1 EDNRA EGFR EGLN1 EHMT1 EIF2B1 ELF3 ELOVL6 EME1 EML4 EP300 EPC1 EPHA2 EPHB2 EPM2AIP1 EPN2 EPOP EPOR EPPK1 ERBIN ERC1 ERCC4 ERCC6L2 ERCC8 ERRFI1 ESS2 ETF1 ETS2 ETV3 EXT1 EXT2 EXTL3 EYA4 F2R FADD FAF2 FAM107B FAM110C FAM117B FAM20B FAM20C FAM217B FAM78A FANCM FARS2 FAT1 FBXL14 FBXL17 FBXL4 FBXO31 FBXO34 FBXO42 FBXO45 FBXO46 FBXW2 FEM1A FEM1B FEN1 FHIP1B FIGN FIGNL1 FITM2 FJX1 FKBPL FLCN FNIP1 FOS FOSL2 FOXC1 FOXC2 FOXD1 FOXF1 FOXF2 FOXK1 FOXK2 FOXL2 FOXO1 FRAT2 FRS2 FRYL FZD2 FZD6 FZD8 FZR1 GALNT10 GALNT2 GAS1 GCC1 GDF11 GEMIN4 GEMIN5 GFOD1 GGA3 GID8 GJC1 GLCCI1 GLT8D1 GNA12 GNA13 GOLPH3 GOSR1 GPAT4 GPATCH2 GPBP1 GPER1 GPR161 GPR176 GPR37 GPRC5A GRPEL2 GRWD1 GTF2E1 GTF3C4 GTPBP2 H1-2 H2AC11 H2AC13 H2AC6 H2AX H2BC15 H2BC21 H2BC5 H3C4 H4C8 H6PD HAPSTR1 HARBI1 HARS2 HASPIN HDHD3 HEATR1 HEATR6 HECA HEG1 HIPK1 HIPK3 HIVEP1 HIVEP2 HLCS HNRNPF HOXC11 HOXC13 HPDL HPS5 HPS6 HRCT1 HS6ST2 HSDL1 HSPA13 HSPA1B HYAL1 HYAL2 IARS1 ICAM1 ICE1 ICE2 ICMT ICOSLG IER2 IER5 IER5L IGF1R IKBKB IL17RA IL17RB IL6R IL6ST IMP3 ING5 INSR INTS14 INTS5 INTS7 INVS IP6K1 IPO5 IPO7 IQSEC1 IRF2BP2 IRF2BPL IRS1 IRS2 ISL2 IST1 ITGA5 ITPRIP ITPRIPL2 IVD JADE1 JADE2 JAGN1 JMY JPH3 JUNB JUND KANK1 KANK4 KANSL1 KANSL3 KAT6A KBTBD6 KCTD12 KCTD15 KCTD2 KCTD20 KDM6A KEAP1 KIAA0040 KIAA0232 KIAA0513 KIAA0825 KIAA1549 KIAA1958 KIAA2013 KIDINS220 KIF13A KIF1B KIF24 KIF3B KLF13 KLF3 KLF4 KLF6 KLHL18 KLHL21 KLHL26 KLHL36 KLHL42 KLHL5 KLHL9 KNOP1 KPNA1 KPNA3 L3MBTL2 LARP1 LATS1 LATS2 LCMT2 LDLR LEMD3 LENG9 LGR4 LHFPL2 LHX4 LIFR LIMD1 LMBR1 LMTK2 LNPEP LRFN3 LRFN4 LRIG2 LRP6 LRRC14 LRRC61 LRRC8A LRRC8C LRRC8D LRRC8E LRRN2 LSM10 LUZP1 MACIR MAD2L1BP MAEA MAGEF1 MAML1 MAML3 MAN1A2 MANEA MANEAL MAP1S MAP2K4 MAP3K2 MAP3K4 MAPK4 MARS2 MARVELD1 MAT2A MBD4 MBNL1 MBNL2 MBOAT1 MC1R MCFD2 MCL1 MDM2 MED1 MED13 MED13L MED26 MEGF9 MEIS2 MEPCE MESD MET MEX3D MFAP3 MFHAS1 MGA MGAT1 MGAT2 MGAT5 MID1 MID1IP1 MIDEAS MIEF1 MIER3 MITF MKLN1 MMS22L MN1 MOCOS MON2 MRGBP MRM2 MRPL34 MRPL57 MRTFB MSANTD3 MSANTD4 MSL1 MSL2 MSMO1 MSRB1 MTF1 MTG2 MTHFSD MTMR4 MTRFR MUL1 MYC MYO9B MYPN NAA30 NAA40 NAB1 NAV1 NCEH1 NCOA1 NCOA2 NCOA3 NCOA4 NCOA7 NCR3LG1 NDC1 NDST2 NECAP2 NETO2 NEU3 NF1 NFATC1 NFATC3 NFE2L1 NFE2L2 NFIA NFIL3 NFYA NHS NIF3L1 NIPA1 NIPBL NLRC5 NME6 NOA1 NOCT NOD1 NOTCH1 NOTCH2 NPTX1 NR2F1 NR2F2 NR3C1 NRF1 NRP1 NSD1 NSD2 NSD3 NSMCE3 NSUN2 NTSR1 NUAK1 NUAK2 NUDCD3 NUFIP2 NUP153 NUP155 NUP50 NUP62 NUP98 NXN OGDH OGT OLFM1 OPN3 ORAI2 OSBP OSBPL2 OTUD4 OTULIN OXSR1 P2RY6 P3H4 PANX1 PAQR4 PATZ1 PCBP1 PCF11 PCGF3 PCNX1 PCNX3 PCNX4 PCYOX1 PDE10A PDE12 PDE4D PDF PDGFA PDP2 PDPK1 PEAK1 PEG10 PEX13 PFKFB3 PGBD1 PHF12 PHF20 PHF23 PHKB PHLDB2 PHLPP2 PI4KB PIAS1 PIGM PIGV PIK3C2B PIK3CB PIK3R4 PIP4K2B PIP4K2C PIP5K1C PISD PITX1 PLA2G15 PLAGL1 PLEKHF2 PMM2 PNMA1 PODXL POFUT1 POGK POGZ POLR3H POMK PPARGC1A PPARGC1B PPM1A PPM1B PPM1D PPP1R15B PPP1R26 PPP2R2D PPP4R1 PPP4R3A PPRC1 PRAG1 PRCC PRDM4 PRKDC PRKX PRMT2IP PRMT6 PRMT9 PRNP PROSER2 PRR5L PRSS23 PRUNE1 PSEN1 PSKH1 PTCH1 PTGR3 PTPN14 PTPN21 PTPN9 PTPRJ PTRH2 PUM1 PURA PURB PWWP2B PXDN PYGO1 PYGO2 QSER1 QSOX2 QTRT2 RAB3GAP2 RAB40C RAB9A RAF1 RAI1 RAP2B RAPH1 RASAL2 RASSF8 RB1CC1 RBM12 RBM12B RBM15 RBM15B RBM38 RBSN RC3H2 RCOR1 REPIN1 REST RETREG1 RFWD3 RGMB RHOB RHOBTB2 RHOF RHOU RHOV RIC8A RICTOR RIMKLB RIOX1 RIPK1 RLIM RMI2 RMP64 RNF111 RNF139 RNF145 RNF182 RNF213 RNF217 RNF24 RNF26 RNF34 RNF4 ROR2 RPN2 RPP25 RPRD1B RPRD2 RPS6KB1 RPUSD2 RRAGA RREB1 RRP1B RSBN1L RTL10 RTL6 RTL8B RTN4R RUNDC1 RUSC2 SACK1D SACK1G SACS SAMD4A SARAF SCAF8 SCARA3 SCO1 SCYL2 SDC1 SEC16A SEC24A SEC61A1 SECISBP2L SEL1L3 SEMA4B SEPHS2 SERPINE1 SERTAD1 SERTAD2 SERTAD3 SETD1B SETD2 SETD3 SETX SFT2D2 SGMS1 SGMS2 SGPP1 SGSH SH3BP4 SH3PXD2A SH3PXD2B SH3TC1 SHPK SHROOM3 SIAH1 SIAH2 SIK1 SIK3 SIN3A SIPA1L1 SIPA1L3 SIRAL2 SIX4 SIX5 SKIL SLC10A3 SLC11A2 SLC12A7 SLC15A4 SLC16A1 SLC16A5 SLC1A3 SLC1A4 SLC22A23 SLC25A28 SLC25A29 SLC25A36 SLC25A37 SLC25A43 SLC26A2 SLC2A3 SLC2A6 SLC30A1 SLC31A2 SLC33A1 SLC35A5 SLC35B4 SLC35C1 SLC35E1 SLC35E3 SLC37A3 SLC38A2 SLC39A10 SLC39A11 SLC39A14 SLC39A9 SLC45A4 SLC61A1 SLC67A2 SLC7A1 SLC7A11 SLC7A2 SLC7A6 SLF1 SMAD2 SMAD3 SMAD4 SMAD5 SMAD6 SMAD7 SMCR8 SMG1 SMG8 SMIM12 SMIM13 SMPD1 SMURF1 SNAP47 SNX13 SNX19 SNX33 SOCS2 SOCS3 SOCS4 SON SOWAHC SOX4 SP1 SP3 SPART SPATA13 SPATA2 SPECC1 SPIN1 SPPL2A SPPL3 SPRED2 SPRING1 SPSB1 SPTBN1 SQLE SRGAP2 SRXN1 SSH2 ST3GAL2 STARD7 STAU1 STIL STK35 STX6 SUGP2 SYDE1 SYDE2 SYNJ2 SYNRG TAB2 TADA2B TAF1C TAF5L TAF7 TANC2 TANK TAPT1 TASOR TASOR2 TATDN2 TBC1D14 TBC1D16 TBC1D24 TBC1D4 TBC1D9 TBC1D9B TBCC TBL1X TBX3 TCF12 TCF19 TCF20 TEAD1 TENT4A TENT5A TENT5B TENT5C TET3 TEX10 TEX2 TFRC TGFBR1 TGIF2 THADA THAP11 THAP7 THBS1 THUMPD1 TICAM1 TICRR TIGD5 TIMM22 TIMM8A TINCR TIPARP TLCD3A TLNRD1 TM2D2 TM9SF1 TMCC1 TMED8 TMEM107 TMEM11 TMEM115 TMEM127 TMEM131L TMEM167B TMEM168 TMEM170A TMEM184C TMEM185B TMEM186 TMEM203 TMEM223 TMEM245 TMEM250 TMEM37 TMEM43 TMEM51 TMEM79 TMEM97 TMTC1 TNFAIP1 TNFAIP3 TNFRSF10B TNFRSF21 TNFSF9 TNPO1 TNRC18 TNS3 TOB2 TOMM40L TOPBP1 TOR1AIP1 TOR1AIP2 TOR1B TOR3A TPBG TPPP TRABD2A TRAF4 TRAF6 TRAK1 TRAPPC10 TRAPPC8 TRIB1 TRIM32 TRIM56 TRIO TRIP12 TRPS1 TRRAP TRUB2 TSC22D1 TSC22D2 TSFM TSHZ1 TSHZ2 TSPAN17 TSPYL1 TSPYL4 TTC28 TTI1 TTPAL TUBB6 TUG1 TULP4 TXNDC11 UBA6 UBAP1 UBE2Q1 UBE3B UBE4A UBIAD1 UBL4A UBQLN2 UBTD2 UHMK1 UMPS UNC13B UQCC4 URB1 URB2 URGCP USF1 USP10 USP25 USP30 USP31 USP37 USP38 USP47 USP53 USP6NL USP9X VANGL1 VASN VCF1 VCPIP1 VDR VEGFA VEZT VIRMA VOPP1 VPS18 VPS39 WDCP WDR26 WDR27 WDR33 WDR47 WDR6 WDR81 WDR82 WNT3 WNT5A WNT7B WSCD1 WTAP XK XPO4 XPR1 XXYLT1 XYLT1 YAP1 YTHDF1 YTHDF2 YTHDF3 ZBED4 ZBED5 ZBED8L ZBTB10 ZBTB11 ZBTB18 ZBTB2 ZBTB21 ZBTB24 ZBTB35 ZBTB37 ZBTB38 ZBTB39 ZBTB44 ZBTB5 ZBTB6 ZBTB7B ZC3H4 ZC3HAV1 ZCCHC14 ZCCHC2 ZCCHC3 ZCCHC8 ZDHHC3 ZDHHC5 ZDHHC7 ZFHX3 ZFP36L2 ZFP64 ZFX ZHX3 ZIC5 ZKSCAN1 ZKSCAN5 ZMIZ1 ZMYND8 ZNF106 ZNF12 ZNF121 ZNF136 ZNF140 ZNF142 ZNF146 ZNF148 ZNF160 ZNF202 ZNF217 ZNF275 ZNF281 ZNF286A ZNF292 ZNF317 ZNF318 ZNF319 ZNF324 ZNF35 ZNF398 ZNF410 ZNF445 ZNF451 ZNF460 ZNF473 ZNF496 ZNF503 ZNF507 ZNF513 ZNF526 ZNF543 ZNF544 ZNF550 ZNF562 ZNF581 ZNF592 ZNF615 ZNF623 ZNF629 ZNF638 ZNF641 ZNF646 ZNF672 ZNF687 ZNF689 ZNF691 ZNF700 ZNF703 ZNF707 ZNF746 ZNF761 ZNF764 ZNF776 ZNF778 ZNF8 ZNF800 ZNF831 ZNF841 ZNF865 ZNFX1 ZNRF3 ZRANB1 ZSCAN12 ZSCAN25 ZSCAN29 ZSCAN32 ZSWIM1 ZSWIM4 ZSWIM6 ZXDC ZZZ3

Column: 41419_2021_3763_MOESM5_ESM.xlsx-Common_Gene-Comon_Gene_678
Caption: Next, we mapped the m6A methylomes of shCtrl and shYTHDF2-2 A5**4**  Table S4
Genes (674): A4GALT ABCC1 ABHD15 ABL1 ABL2 ACP2 ADAM10 ADAR ADCY3 ADNP ADNP2 ADO ADPGK ADPRS AGPAT5 AHCTF1 AHNAK AHNAK2 AHR AHRR AKAP1 AKAP10 ALDH1B1 ALG2 ALKBH4 AMBRA1 AMMECR1L AMOTL1 AMOTL2 ANKLE2 ANKRD10 ANKRD33B ANKRD40 ANTXR1 AP1G1 AP5B1 ARF6 ARFGAP1 ARHGAP21 ARHGAP35 ARHGEF12 ARID1A ARID1B ARMC7 ARPC5L ARSG ASB13 ASH1L ASXL1 ASXL2 ATG5 ATMIN ATP2B1 ATP9A ATRN AXIN1 B3GALT6 B3GNT2 B3GNT9 B4GALT5 B4GALT7 BACE2 BAG5 BAHD1 BAMBI BCAR1 BCAR3 BCL2L13 BCL7A BCOR BFAR BHLHE40 BIRC6 BLTP2 BLTP3A BPNT2 BRI3BP BTBD7 BTG2 BTN2A1 BTN3A2 BYSL C21orf58 C5orf15 C6orf120 C6orf47 CAMK2G CAMKK1 CANT1 CBX2 CBX4 CCDC6 CCNT1 CD99L2 CDC42EP4 CDCA4 CDK12 CDK13 CDKN2C CDV3 CEBPA CEBPB CEBPG CEBPZ CELSR1 CEMIP2 CENPB CHAC1 CHD8 CHMP1B CHPF2 CHST10 CHST14 CHST3 CHSY1 CKAP4 CLTC CNOT6 COG1 CPD CRIM1 CRK CRKL CRTC3 CSF1 CSRNP1 CSTF1 CSTF2T CTNNB1 CYBC1 CYP1B1 CYREN DAG1 DCLRE1B DCTN5 DDIT4 DDX24 DDX6 DEDD DEGS1 DENND5A DENND5B DHX15 DHX33 DIDO1 DIPK2A DLG5 DNAJB1 DNAJC30 DOLK DONSON DSE DUSP1 DUSP16 DUSP4 DYRK2 E2F3 EGFR EGLN1 EHMT1 EIF2B1 ELF3 ELOVL6 EML4 EPHA2 EPHB2 EPN2 ERC1 ERCC4 ERRFI1 ETF1 EXT1 EXT2 EXTL3 EYA4 F2R FAF2 FAM107B FAM20B FAM20C FAT1 FBXO31 FBXO34 FBXO46 FBXW2 FEM1A FEM1B FEN1 FHIP1B FIGNL1 FJX1 FOSL2 FOXC1 FOXD1 FOXK1 FOXK2 FRAT2 FRYL FZD2 FZD6 FZR1 GALNT10 GCC1 GDF11 GEMIN4 GEMIN5 GGA3 GJC1 GLT8D1 GNA12 GNA13 GOLPH3 GOSR1 GPBP1 GPR161 GPRC5A GRWD1 GTF2E1 GTF3C4 H1-2 H2AX H6PD HAPSTR1 HDHD3 HEATR6 HIPK1 HNRNPF HPS5 HPS6 HSDL1 HSPA13 HSPA1B HYAL2 IARS1 ICMT IER5 IER5L IGF1R IKBKB IL17RA IMP3 ING5 INTS5 INTS7 INVS IP6K1 IPO5 IPO7 IQSEC1 IRF2BP2 IRF2BPL IRS1 IST1 ITGA5 ITPRIP ITPRIPL2 IVD JAGN1 JUND KANSL1 KANSL3 KAT6A KCTD15 KCTD2 KCTD20 KEAP1 KIAA0232 KIAA2013 KIF3B KLF13 KLF4 KLHL18 KLHL21 KLHL36 KLHL9 KPNA1 L3MBTL2 LARP1 LCMT2 LDLR LGR4 LHFPL2 LIMD1 LMTK2 LRFN4 LRRC14 LRRC8A LRRC8D LSM10 LUZP1 MACIR MAD2L1BP MAEA MAGEF1 MAML1 MAP1S MAP2K4 MARVELD1 MAT2A MBD4 MC1R MCFD2 MCL1 MDM2 MED13L MED26 MEPCE MET MEX3D MFHAS1 MGAT1 MGAT2 MID1 MID1IP1 MKLN1 MON2 MSANTD3 MSL1 MSL2 MSMO1 MSRB1 MTHFSD MTMR4 MUL1 MYC NAA40 NAB1 NCEH1 NCOA3 NCOA4 NCOA7 NECAP2 NETO2 NFATC3 NFE2L1 NFIL3 NIPA1 NOA1 NR2F1 NR2F2 NR3C1 NRF1 NRP1 NSD1 NSUN2 NUAK2 NUDCD3 NUFIP2 NUP153 NUP155 NXN OGDH OGT OPN3 ORAI2 OSBP OSBPL2 P2RY6 PANX1 PATZ1 PCF11 PCYOX1 PDE10A PDE4D PDGFA PDP2 PDPK1 PEG10 PEX13 PFKFB3 PHF12 PHF20 PHF23 PHKB PHLDB2 PI4KB PIGV PIK3CB PIK3R4 PIP4K2B PIP4K2C PITX1 PLA2G15 PLEKHF2 PMM2 PNMA1 POFUT1 POGK POGZ POLR3H PPM1A PPM1B PPP1R15B PPP1R26 PPP2R2D PPP4R1 PPRC1 PRCC PRKDC PRKX PRNP PRSS23 PSEN1 PSKH1 PTPN9 PTPRJ PURA PURB PWWP2B PYGO2 QSOX2 RAB3GAP2 RAB40C RAB9A RAF1 RAI1 RAP2B RBM12B RBM15 RBM15B RBM38 REPIN1 RFWD3 RHOB RHOBTB2 RHOF RHOU RHOV RIC8A RIPK1 RNF111 RNF139 RNF145 RNF213 RNF24 RNF26 RNF4 RPN2 RPP25 RPRD1B RPS6KB1 RPUSD2 RRAGA RRP1B RUNDC1 SACK1D SACS SCARA3 SCO1 SDC1 SEC16A SEC61A1 SEL1L3 SEMA4B SEPHS2 SERPINE1 SERTAD1 SERTAD3 SETD1B SETD2 SETD3 SETX SFT2D2 SH3BP4 SH3PXD2A SHPK SIAH1 SIAH2 SIK3 SIN3A SIX5 SLC10A3 SLC12A7 SLC15A4 SLC16A1 SLC25A28 SLC25A29 SLC25A37 SLC25A43 SLC26A2 SLC2A3 SLC2A6 SLC30A1 SLC33A1 SLC35B4 SLC35C1 SLC37A3 SLC38A2 SLC39A11 SLC39A14 SLC39A9 SLC45A4 SLC61A1 SLC7A1 SLC7A11 SMAD2 SMAD3 SMAD4 SMAD6 SMAD7 SMCR8 SMG8 SMURF1 SNAP47 SNX19 SOCS2 SOCS3 SON SOWAHC SOX4 SP3 SPATA13 SPECC1 SPIN1 SPPL2A SPPL3 SPRING1 SPSB1 SPTBN1 SQLE ST3GAL2 STARD7 STAU1 STIL STK35 STX6 SYNJ2 SYNRG TAB2 TADA2B TAF1C TAF5L TAF7 TASOR TATDN2 TBC1D14 TBC1D16 TBC1D9B TBCC TBL1X TBX3 TCF19 TCF20 TEAD1 TEX10 TEX2 TFRC TGFBR1 THADA TIMM22 TIMM8A TIPARP TLCD3A TM2D2 TM9SF1 TMCC1 TMEM11 TMEM127 TMEM167B TMEM168 TMEM185B TMEM186 TMEM37 TMEM43 TMEM51 TMEM79 TMEM97 TNFRSF10B TNFRSF21 TNFSF9 TNPO1 TNRC18 TNS3 TOB2 TOMM40L TOR1AIP1 TOR1B TOR3A TPBG TRAPPC8 TRIB1 TRIM32 TRIM56 TRIO TRIP12 TRRAP TRUB2 TSC22D1 TSFM TSPAN17 TTI1 TUBB6 TUG1 TXNDC11 UBAP1 UBE2Q1 UBE3B UBL4A UBQLN2 UBTD2 UMPS UQCC4 URB1 URB2 URGCP USF1 USP10 USP31 USP9X VCF1 VCPIP1 VEGFA VEZT VOPP1 VPS18 VPS39 WDR26 WDR33 WDR6 WDR81 WDR82 WNT7B XXYLT1 YAP1 YTHDF1 YTHDF2 YTHDF3 ZBED4 ZBED5 ZBTB11 ZBTB2 ZBTB35 ZBTB38 ZBTB5 ZBTB6 ZBTB7B ZC3H4 ZCCHC3 ZCCHC8 ZDHHC3 ZDHHC5 ZDHHC7 ZFP36L2 ZFX ZMIZ1 ZMYND8 ZNF121 ZNF146 ZNF148 ZNF202 ZNF217 ZNF281 ZNF319 ZNF398 ZNF410 ZNF496 ZNF503 ZNF507 ZNF513 ZNF544 ZNF581 ZNF623 ZNF629 ZNF638 ZNF641 ZNF646 ZNF687 ZNF689 ZNF691 ZNF707 ZNF746 ZNFX1 ZRANB1 ZSCAN29
